Paper: PMC4445818 (part 2 of 3)
Source: Rummagene, which extracts columns of genes from supplementary tables. Genes are given as human symbols even where the study used another organism, and not in the table's order.

Column: 13062_2015_58_MOESM2_ESM.xlsx-Glioma_Adjacency_List-Gene_symmbol_for_Protein_A
Genes (62): AKT1, AKT2, AKT3, ARAF, BRAF, CALM1, CALM2, CALM3, CALML3, CALML5, CAMK2A, CAMK2B, CAMK2D, CAMK2G, CCND1, CDK4, CDK6, CDKN1A, CDKN2A, E2F1, E2F2, E2F3, EGF, EGFR, GRB2, HRAS, IGF1, IGF1R, KRAS, MAP2K1, MAP2K2, MAPK1, MAPK3, MDM2, NRAS, PDGFA, PDGFB, PDGFRA, PDGFRB, PIK3CA, PIK3CB, PIK3CD, PIK3CG, PIK3R1, PIK3R2, PIK3R3, PIK3R5, PLCG1, PLCG2, PRKCA, PRKCB, PRKCG, PTEN, RAF1, RB1, SHC1, SHC2, SHC3, SOS1, SOS2, TGFA, TP53

Column: 13062_2015_58_MOESM2_ESM.xlsx-Glioma_Adjacency_List-Gene_symmbol_for_Protein_B
Genes (878): AATF, ABI1, ABL1, ACTA1, ACTN4, ACTR3B, ADAM12, ADAM15, ADAM17, ADAP1, ADRB2, AFAP1, AFDN, AGAP2, AHR, AKAP12, AKAP8, AKTIP, ALK, ALOX5, ANG, ANKRD2, ANTKMT, ANXA2, ANXA3, AP2A2, APEX1, APP, APPL1, APTX, AR, ARAF, AREG, ARF4, ARHGAP1, ARHGAP29, ARHGAP32, ARHGEF1, ARHGEF12, ARID3A, ARID3B, ARID4A, ARIH2, ARL3, ARRB2, ASCC2, ASS1, ATF1, ATF2, ATF3, ATM, ATP1A1, ATP5F1C, ATR, AURKA, AVPR1A, AXL, BABAM2, BAD, BAG1, BAG3, BAG6, BAK1, BARD1, BCAR1, BCCIP, BCL2, BCL2L1, BCR, BIRC5, BLK, BLM, BLNK, BRAF, BRCA1, BRCA2, BRCC3, BRD2, BRF1, BTBD2, BTK, C1QBP, CABLES1, CABLES2, CALCOCO2, CALD1, CALM1, CALM3, CAMK2B, CAMK2D, CAMLG, CAPNS1, CARM1, CASP1, CASP9, CAV1, CAV3, CBL, CBLB, CBLC, CBX1, CBX4, CBX5, CCDC106, CCDC85B, CCL18, CCNA1, CCNA2, CCNB1, CCND1, CCND2, CCND3, CCNDBP1, CCNE1, CCNG1, CCNH, CCNT2, CCT3, CCT5, CD22, CD28, CD3E, CD44, CD7, CD82, CD9, CDC14A, CDC14B, CDC25A, CDC37, CDC42, CDH1, CDH5, CDK2, CDK4, CDK5R1, CDK6, CDK7, CDK9, CDKN1A, CDKN1B, CDKN1C, CDKN2B, CDKN2C, CDKN2D, CEACAM1, CEBPA, CEBPB, CEBPZ, CFLAR, CHD3, CHEK1, CHGB, CHMP5, CHN2, CHUK, CIZ1, CLYBL, CNKSR1, CNKSR2, CNN1, CNOT7, COPA, COPS3, COPS5, COPS6, COX17, CREB1, CREBBP, CREG1, CRK, CRKL, CSF1, CSF1R, CSF2RA, CSF2RB, CSF3R, CSK, CSNK2A1, CSNK2A2, CSNK2B, CTBP1, CTBP2, CTNNB1, CTNND1, CUL1, CUX1, DAG1, DBNL, DCC, DCN, DCTN1, DDR1, DDR2, DGKZ, DLG1, DLG3, DLG4, DNM1, DNMT1, DNMT3A, DOCK1, DOK1, DOK2, DRAP1, DRD3, DRD4, DTX1, DUSP1, DUSP16, DUSP22, DUSP3, DUSP4, DUSP5, DUSP6, DVL2, DYRK1B, E2F4, E4F1, EEF1A1, EEF2, EFEMP1, EFEMP2, EGF, EGFR, EGR1, EHD1, EID1, EIF2AK2, EIF2S2, ELK1, ELL, ENC1, EP300, EPB42, EPHA2, EPHA3, EPHA8, EPHB1, EPOR, EPPK1, EPS15, EPS8, EPS8L1, EPS8L2, ERAS, ERBB2, ERBB3, ERBB4, ERBIN, ERCC2, ERCC3, ERCC6, EREG, ERH, ESR1, ETV1, ETV6, EZR, FANCA, FASLG, FCGR2A, FER, FES, FGFR1, FGFR2, FGFR3, FHL2, FKBP2, FLT1, FLT3, FLT4, FNBP1, FRK, FRS2, FSCN1, FXYD6, FYN, GAB1, GAB2, GAB3, GABRA1, GABRA4, GABRB3, GADD45A, GADD45G, GATA4, GEMIN4, GET4, GHR, GIT1, GJA1, GMFB, GNA13, GNAI1, GNAQ, GNG4, GNL3, GORASP2, GPS2, GPSM2, GRAP, GRAP2, GRB10, GRB14, GRB2, GRIA4, GRIN2B, GRK2, GRK4, GRK5, GRM7, GSK3B, GSN, GSTM4, GTF2H1, GTF2I, HABP4, HAND1, HAND2, HBA1, HBEGF, HBP1, HCST, HDAC1, HDAC11, HDAC2, HDAC3, HDAC4, HERC5, HGS, HIF1A, HIPK1, HIPK2, HIPK3, HMGB1, HNF1A, HNF4A, HNRNPC, HRAS, HSP90AA1, HSP90AB1, HSPA4, HSPA8, HSPA9, HSPB1, HSPG2, HTT, IDE, IER3, IFI16, IFNAR1, IGF1R, IGFALS, IGFBP2, IGFBP3, IGFBP4, IGFBP5, IGFBP7, IGSF1, IKZF3, IL1R1, IL2RB, IL2RG, IL4R, IL6ST, ILK, IMPDH2, ING1, ING4, ING5, INPP5D, INPPL1, INSR, IQCN, IQGAP1, IRAK1, IRS1, IRS2, IRS4, ITGA2B, ITGB1, ITGB3, ITGB4, ITK, ITSN1, JAK1, JAK2, JUN, JUP, KAT2B, KAT5, KAT7, KCNN2, KCNQ2, KDR, KHDRBS1, KIT, KLF5, KLHL12, KMT5A, KPNB1, KRAS, KRT10, KRT17, KRT18, KRT7, KRT8, KRTAP4-12, KSR2, LAMA4, LAMTOR3, LAT, LAT2, LAX1, LCK, LCP2, LGALS1, LIN9, LMNA, LMNB1, LRP1, LRPAP1, LRSAM1, LY6G6F, LYN, MAD2L1BP, MAGEB18, MAGED1, MAGI3, MAP2, MAP2K3, MAP2K4, MAP3K1, MAP3K11, MAP3K14, MAP3K4, MAP3K5, MAP3K8, MAP4K1, MAPK1, MAPK10, MAPK14, MAPK3, MAPK7, MAPK8, MAPK8IP1, MAPK8IP3, MAPK9, MAPKAP1, MAPKAPK2, MAPT, MARCKS, MCM7, MDC1, MDM2, MDM4, MED1, MED17, MED28, MET, MGA, MGMT, MKNK1, MKNK2, MNAT1, MORF4L1, MORF4L2, MPHOSPH6, MRAS, MRFAP1, MRPL20, MST1R, MTA1, MTA2, MTBP, MTCP1, MUC1, MVP, MYBL2, MYC, MYLK, MYO6, MYO9B, MYOD1, NCAM1, NCF1, NCK1, NCK2, NCKIPSD, NCOA1, NCOA3, NCOA6, NDN, NEDD4, NEDD8, NEK2, NELFCD, NEU3, NEUROD1, NF1, NFIX, NFKB1, NFKBIA, NGFR, NHERF1, NHERF2, NOTCH1, NPDC1, NR3C1, NR4A1, NRG1, NSMCE3, NTRK1, NTRK2, NTRK3, NUCLEOLIN, NUMB, OCRL, OGG1, OIP5, OPRM1, PA2G4, PAFAH1B3, PAG1, PAK1, PARP1, PAX6, PBK, PCDHA4, PCNA, PCNT, PDAP1, PDE1A, PDE6D, PDE6G, PDGFC, PDGFRA, PDLIM5, PDPK1, PEA15, PEBP1, PEBP4, PECAM1, PELP1, PHB1, PHKA2, PIAS1, PICALM, PICK1, PIK3C2B, PIK3CA, PIK3CB, PIK3CD, PIK3CG, PIK3R1, PIM1, PIN1, PINX1, PKIB, PKN2, PLAGL1, PLCE1, PLCG1, PLD1, PLD2, PLEC, PLEKHA8, PLK3, PLSCR1, PLXNA1, PLXNB1, PML, POLA1, PPA1, PPARG, PPEF1, PPEF2, PPM1B, PPM1D, PPP1R13L, PPP1R9B, PPP2CA, PRDM2, PRKACA, PRKAR1A, PRKCA, PRKCD, PRKCE, PRKCQ, PRKCZ, PRKD1, PRKDC, PRKG1, PRKRA, PRMT1, PRPF6, PRRC2A, PSMA3, PSMC3, PSMD10, PSMD11, PSME3, PTGS2, PTK2, PTK2B, PTK6, PTPN1, PTPN11, PTPN12, PTPN22, PTPN5, PTPN6, PTPN7, PTPRA, PTPRE, PTPRJ, PTPRR, PTTG1, PURA, PXN, RAB1A, RAB4A, RABGGTB, RACGAP1, RACK1, RAD51, RAF1, RALGDS, RALGPS1, RAP1A, RAP1GAP, RAP1GDS1, RAPGEF1, RASA1, RASD2, RASGRF1, RASGRP3, RASIP1, RASSF1, RASSF2, RASSF5, RB1, RBBP4, RBBP5, RBBP7, RBBP8, RBBP9, RBL1, RBL2, RBX1, RCHY1, REPS2, RET, RFC1, RGL2, RGL4, RGS16, RGS2, RHEB, RHOA, RICTOR, RIMS1, RIN1, RING1, RIOK3, RIPK1, RIPK4, RIT2, RPA1, RPL11, RPL5, RPRM, RPS18, RPS6KA1, RPS6KA2, RPS6KA3, RPS6KA4, RPS6KB1, RRAD, RRAS, RRAS2, RRM2, RRM2B, RYBP, S100A4, S100A8, S100B, SAT1, SELE, SELL, SERPINB2, SERPINB9, SERTAD1, SET, SETDB1, SFN, SGSM2, SH2B1, SH2B3, SH2D3A, SH3BGRL, SH3BP2, SH3KBP1, SH3RF1, SHB, SHC1, SHCBP1, SHKBP1, SHOC2, SKAP1, SKP2, SLC1A1, SLC9A1, SMAD2, SMAD3, SMAD4, SMAD7, SMARCA4, SMARCB1, SMARCC1, SMC1A, SMC3, SMN1, SNAP29, SNAPC1, SNAPC3, SNCA, SNCG, SNRPE, SNRPN, SNTA1, SNW1, SNX1, SNX2, SNX4, SNX6, SOCS1, SOCS2, SOCS3, SORBS3, SOS1, SOS2, SP1, SP2, SP3, SP4, SPIB, SPRY2, SPRY4, SRC, SREBF2, STAT1, STAT3, STAT5A, STAT5B, STK11, STUB1, STX5, SULT1E1, SUMO1, SUV39H1, SYK, SYN1, SYNCRIP, SYP, SYT1, TADA3, TAF1, TAF1A, TAF1B, TAF1C, TAF9, TBP, TCF3, TCF4, TCL1A, TCL1B, TDG, TEAD3, TEC, TEP1, TERT, TEX11, TF, TFAP2A, TFAP2B, TFAP2C, TFDP1, TFDP2, TFE3, TGFBR1, TGM2, TH, THAP8, THBS1, THEM4, THOC1, THRA, THRB, TIAM1, TIMM44, TJP1, TK1, TLN1, TMPO, TNFRSF1A, TNIP1, TNK1, TNK2, TOB1, TOM1L1, TOP1, TOP2A, TOP2B, TOPBP1, TOPORS, TP53, TP53BP1, TP53BP2, TP53INP1, TP53RK, TP73, TPR, TRAP1, TRIB3, TRIP11, TRPM7, TRPV1, TRRAP, TSC1, TSC2, TSC22D3, TSG101, TTC1, TUB, TUBA1B, TYRO3, UBC, UBE2A, UBE2I, UBE2L3, UBR5, UBTF, USP4, USP6NL, USP7, USP8, UTP14A, VAV1, VAV2, VAV3, VDAC1, VDR, VRK1, VTA1, VTN, WAS, WASL, WDR33, WNK1, WRN, WT1, WWOX, XIAP, XRCC1, YBX1, YWHAB, YWHAE, YWHAG, YWHAH, YWHAQ, YWHAZ, ZAP70, ZCCHC10, ZMIZ1, ZNF148, ZNF24

Column: 13062_2015_58_MOESM2_ESM.xlsx-NSCL_Adjacency_Lists-Gene_symmbol_for_Protein_A
Genes (54): AKT1, AKT2, AKT3, ARAF, BAD, BRAF, CASP9, CCND1, CDK4, CDK6, CDKN2A, E2F1, E2F2, E2F3, EGF, EGFR, ERBB2, FHIT, FOXO3, GRB2, HRAS, KRAS, MAP2K1, MAP2K2, MAPK1, MAPK3, NRAS, PDPK1, PIK3CA, PIK3CB, PIK3CD, PIK3CG, PIK3R1, PIK3R2, PIK3R3, PIK3R5, PLCG1, PLCG2, PRKCA, PRKCB, PRKCG, RAF1, RARB, RASSF1, RASSF5, RB1, RXRA, RXRB, RXRG, SOS1, SOS2, STK4, TGFA, TP53

Column: 13062_2015_58_MOESM2_ESM.xlsx-NSCL_Adjacency_Lists-Gene_symmbol_for_Protein_B
Genes (832): AATF, ABI1, ABL1, ACTA1, ACTR3B, ADAM12, ADAM15, ADAM17, ADAP1, ADRB2, AFAP1, AFDN, AGAP2, AHR, AKAP12, AKAP13, AKAP8, AKT1, AKTIP, ALK, ALOX5, ANKRD2, ANTKMT, ANXA2, ANXA3, APAF1, APEX1, APPL1, APTX, AR, ARAF, AREG, ARF4, ARHGAP1, ARHGAP29, ARHGAP32, ARHGEF1, ARID3A, ARID3B, ARID4A, ARIH2, ARL3, ASCC2, ASS1, ATF2, ATF3, ATM, ATP1A1, ATP5F1C, ATR, AURKA, AVPR1A, AXL, BABAM2, BAG1, BAG3, BAG6, BAK1, BARD1, BCAR1, BCL2, BCL2A1, BCL2L1, BCL2L2, BCL3, BCR, BIRC2, BIRC3, BIRC5, BIRC7, BLK, BLM, BLNK, BRAF, BRCA1, BRCA2, BRCC3, BRD2, BRD8, BRF1, BTBD2, BTK, C1QBP, CABLES1, CABLES2, CAMLG, CAPNS1, CARM1, CASP1, CASP10, CASP9, CAV1, CAV3, CBL, CBLB, CBLC, CBX1, CBX4, CBX5, CCDC106, CCL18, CCNA1, CCNA2, CCND2, CCND3, CCNDBP1, CCNG1, CCNH, CCNT2, CCT3, CCT5, CD22, CD28, CD3E, CD44, CD7, CD82, CD9, CDC14A, CDC14B, CDC25A, CDC37, CDC42, CDH1, CDK2, CDK4, CDK6, CDK7, CDK9, CDKN1A, CDKN1B, CDKN1C, CDKN2A, CDKN2B, CDKN2C, CDKN2D, CEBPA, CEBPB, CEBPZ, CFLAR, CHD3, CHEK1, CHN2, CHUK, CLYBL, CNKSR1, CNKSR2, CNOT7, COPS3, COPS5, COX17, CREB1, CREBBP, CREG1, CRK, CRKL, CSF1, CSF1R, CSF2RA, CSF2RB, CSF3R, CSK, CSNK2B, CTNNB1, CTNND1, CTSL, CUL1, CUX1, DAG1, DBNL, DCC, DCN, DCTN1, DGKZ, DLG4, DNM1, DNMT1, DNMT3A, DNTTIP2, DOCK1, DOK1, DOK2, DRAP1, DRD3, DRD4, DTX1, DUSP1, DUSP16, DUSP22, DUSP3, DUSP4, DUSP5, DUSP6, DVL2, DYRK1B, E2F1, E2F4, E4F1, EDF1, EEF1A1, EEF2, EFEMP1, EFEMP2, EGF, EGFR, EGR1, EID1, EIF2AK2, EIF2S2, ELK1, ELL, ENC1, EP300, EPB42, EPHA2, EPHA3, EPHA8, EPHB1, EPOR, EPPK1, EPS15, EPS8, EPS8L1, EPS8L2, ERAS, ERBB2, ERBB3, ERBB4, ERBIN, ERCC2, ERCC3, ERCC6, EREG, ERH, ESR1, ETV1, ETV6, EWSR1, EXOSC8, EZR, FANCA, FASLG, FCGR2A, FER, FES, FGFR1, FGFR2, FGFR3, FHL2, FKBP2, FLT1, FLT3, FLT4, FNBP1, FRK, FRS2, FSCN1, FUS, FXYD6, FYN, GAB1, GAB2, GAB3, GABRA1, GABRA4, GABRB3, GADD45A, GADD45G, GATA4, GEMIN4, GHR, GIT1, GJA1, GMFB, GNA13, GNAQ, GNG4, GNL3, GORASP2, GPS2, GPSM2, GRAP, GRAP2, GRB10, GRB14, GRB2, GRB7, GRIA4, GRK2, GRM7, GSK3B, GSN, GSTM4, GTF2H1, GTF2I, HABP4, HAND1, HAND2, HBEGF, HBP1, HCST, HDAC1, HDAC2, HDAC3, HDAC4, HERC5, HGS, HIF1A, HIPK1, HIPK2, HIPK3, HMGB1, HNF4A, HNRNPC, HRAS, HSP90AA1, HSP90AB1, HSP90B1, HSPA4, HSPA8, HSPA9, HSPB1, HTT, IER3, IFI16, IFNAR1, IGF1R, IGFBP3, IKZF3, IL1R1, IL2RB, IL6ST, ILK, IMPDH2, ING1, ING4, ING5, INPP5D, INPPL1, INSR, IQGAP1, IRAK1, IRS1, IRS2, IRS4, ITGA2B, ITGB1, ITGB3BP, ITK, ITSN1, JAK1, JAK2, JUN, JUP, KAT2B, KAT7, KDR, KHDRBS1, KIT, KLF5, KLHL12, KMT5A, KPNB1, KRAS, KRT10, KRT17, KRT18, KRT7, KRT8, KSR2, LAMA4, LAMTOR3, LAT, LAT2, LAX1, LCK, LCP2, LGALS1, LIN9, LMNA, LMNB1, LRPAP1, LRSAM1, LY6G6F, LYN, MAD2L1BP, MAGEB18, MAP1B, MAP1S, MAP2, MAP2K3, MAP2K4, MAP3K1, MAP3K11, MAP3K14, MAP3K4, MAP3K5, MAP3K8, MAP4K1, MAPK1, MAPK10, MAPK14, MAPK3, MAPK7, MAPK8, MAPK8IP1, MAPK8IP3, MAPK9, MAPKAP1, MAPKAPK2, MCL1, MCM7, MDC1, MDM2, MDM4, MED1, MED17, MED24, MED28, MET, MGA, MGMT, MKNK1, MKNK2, MNAT1, MORF4L1, MORF4L2, MPHOSPH6, MRAS, MRFAP1, MST1R, MTA1, MTA2, MTCP1, MUC1, MYBL2, MYC, MYOD1, NAIP, NCAM1, NCF1, NCK1, NCK2, NCKIPSD, NCOA1, NCOA2, NCOA3, NCOA6, NDN, NEDD8, NEK2, NELFCD, NEU3, NEUROD1, NF1, NFIX, NFKB1, NFKBIA, NFKBIB, NHERF1, NHERF2, NLRP1, NOD1, NOTCH1, NPAS2, NPDC1, NR0B2, NR1H2, NR1H3, NR1H4, NR1I3, NR3C1, NR4A1, NR4A2, NRBF2, NRG1, NRIP1, NSMCE3, NTRK1, NTRK2, NTRK3, NUCLEOLIN, OCRL, OGG1, OIP5, PA2G4, PAFAH1B3, PAG1, PAK1, PARP1, PAX6, PBK, PCDHA4, PCNA, PDE6D, PDE6G, PDGFA, PDGFRA, PDGFRB, PDLIM5, PEA15, PEBP1, PEBP4, PECAM1, PELP1, PHB1, PHKA2, PIAS1, PICALM, PICK1, PIK3C2B, PIK3CA, PIK3CB, PIK3CD, PIK3CG, PIM2, PIN1, PKIB, PKN1, PKN2, PLAGL1, PLCE1, PLD1, PLD2, PLEC, PLEKHA8, PLK3, PLSCR1, PLXNA1, PLXNB1, PML, POLA1, POU2F1, PPA1, PPARA, PPARG, PPARGC1A, PPM1B, PPP1R13L, PPP1R9B, PPP2CA, PRDM2, PRKACA, PRKAR1A, PRKCA, PRKCB, PRKCD, PRKCE, PRKCI, PRKCQ, PRKCZ, PRKD1, PRKDC, PRKG1, PRKRA, PRMT1, PRPF6, PRRC2A, PRSS23, PSMC3, PSMD11, PSME3, PTEN, PTGS2, PTK2, PTK2B, PTK6, PTPN1, PTPN11, PTPN12, PTPN22, PTPN5, PTPN6, PTPN7, PTPRA, PTPRE, PTPRJ, PTPRR, PTTG1, PURA, PXN, RAB4A, RABGGTB, RACGAP1, RACK1, RAD51, RAF1, RALGDS, RALGPS1, RAP1A, RAP1GAP, RAP1GDS1, RAP2A, RAPGEF1, RARA, RASA1, RASD2, RASGRF1, RASGRP3, RASIP1, RASSF1, RASSF2, RB1, RBBP4, RBBP5, RBBP7, RBBP8, RBBP9, RBL1, RBL2, RBX1, RCHY1, RELA, REPS2, RET, RFC1, RGL2, RGL4, RGS16, RGS2, RHEB, RHOA, RICTOR, RIN1, RING1, RIPK1, RIPK4, RIT2, RNF8, RPA1, RPL11, RPRM, RPS6KA1, RPS6KA2, RPS6KA3, RPS6KA4, RPS6KA5, RPS6KB1, RRAS, RRAS2, RRM2, RRM2B, RYBP, S100A10, S100A4, S100A8, S100B, SAT1, SELE, SELL, SERPINB2, SERPINB9, SERTAD1, SETDB1, SFN, SGK1, SGSM2, SH2B1, SH2B3, SH2D3A, SH3BGRL, SH3BP2, SH3KBP1, SH3RF1, SHB, SHC1, SHC3, SHKBP1, SHOC2, SKAP1, SKP2, SLC1A1, SMAD2, SMAD3, SMAD4, SMAD7, SMARCA4, SMARCB1, SMARCC1, SMC1A, SMC3, SMN1, SNAPC1, SNAPC3, SNCA, SNCG, SNRPE, SNRPN, SNTA1, SNW1, SNX1, SNX2, SNX4, SNX6, SOCS1, SOCS3, SORBS3, SOS1, SOS2, SP1, SP2, SP3, SP4, SPIB, SPOP, SPRY2, SPRY4, SRC, SREBF2, SRF, STAT1, STAT3, STAT5A, STAT5B, STK11, STUB1, STX5, SULT1E1, SUMO1, SUV39H1, SYK, SYN1, SYNCRIP, SYP, TADA3, TAF1, TAF1A, TAF1B, TAF1C, TAF9, TBP, TCL1A, TCL1B, TDG, TEAD3, TEC, TEP1, TERT, TFAP2A, TFAP2B, TFAP2C, TFDP1, TFDP2, TFE3, TGFBR1, TGM2, TH, THAP12, THAP8, THEM4, THOC1, THRA, THRB, TIAM1, TIMM44, TJP1, TK1, TLN1, TMPO, TMPRSS3, TNFRSF1A, TNIP1, TNK1, TNK2, TOB1, TOM1L1, TOP1, TOP2A, TOP2B, TOPBP1, TOPORS, TP53BP1, TP53BP2, TP53INP1, TP53RK, TP73, TPR, TRAP1, TRIB3, TRIM24, TRIP11, TRPM7, TRRAP, TSC1, TSC2, TSC22D3, TSG101, TTC1, TUB, TUBA1B, TUBB, TUBG1, TYRO3, UBC, UBE2A, UBE2I, UBQLN4, UBR5, UBTF, USP4, USP6NL, USP7, USP8, VAV1, VAV2, VAV3, VDAC1, VDR, VRK1, VTA1, VTN, WAS, WASL, WDR33, WNK1, WRN, WT1, WWOX, XIAP, XRCC1, YBX1, YWHAB, YWHAE, YWHAG, YWHAH, YWHAQ, YWHAZ, ZAP70, ZCCHC10, ZMIZ1, ZNF148, ZNF24

Column: 13062_2015_58_MOESM2_ESM.xlsx-Pancreatic_Adjacency_List-Gene_symmbol_for_Protein_A
Genes (70): AKT1, AKT2, AKT3, ARAF, ARHGEF6, BAD, BCL2L1, BRAF, BRCA2, CASP9, CCND1, CDC42, CDK4, CDK6, CDKN2A, CHUK, E2F1, E2F2, E2F3, EGF, EGFR, ERBB2, IKBKB, IKBKG, JAK1, KRAS, MAP2K1, MAPK1, MAPK10, MAPK3, MAPK8, MAPK9, NFKB1, PGF, PIK3CA, PIK3CB, PIK3CD, PIK3CG, PIK3R1, PIK3R2, PIK3R3, PIK3R5, PLD1, RAC1, RAC2, RAC3, RAD51, RAF1, RALA, RALB, RALBP1, RALGDS, RB1, RELA, SMAD2, SMAD3, SMAD4, STAT1, STAT3, TGFA, TGFB1, TGFB2, TGFB3, TGFBR1, TGFBR2, TP53, VEGFA, VEGFB, VEGFC, VEGFD

Column: 13062_2015_58_MOESM2_ESM.xlsx-Pancreatic_Adjacency_List-Gene_symmbol_for_Protein_B
Genes (1025): AATF, ABL1, ABL2, ACP5, ACTB, ACTR3B, ACVR1B, ACVRL1, ADAM12, ADAM17, ADAMTS1, ADAP1, AGAP2, AHR, AKAP8, AKAP8L, AKT1, AKT2, AKTIP, AMPH, ANAPC10, ANKRD2, ANTKMT, ANXA3, AP2B1, APAF1, APBA2, APEX1, APPL1, APTX, AR, ARAF, AREG, ARF1, ARF4, ARF6, ARFIP2, ARHGAP1, ARHGAP10, ARHGAP15, ARHGAP17, ARHGAP26, ARHGAP27, ARHGAP29, ARHGAP32, ARHGAP44, ARHGDIA, ARHGDIB, ARHGDIG, ARHGEF1, ARHGEF2, ARHGEF25, ARHGEF4, ARID3A, ARID3B, ARID4A, ARIH2, ARL3, ARRB1, ARRB2, ASCC2, ASS1, ATF2, ATF3, ATG16L1, ATIC, ATM, ATP1A1, ATP5F1C, ATR, ATRX, AURKA, AVEN, AXL, BABAM2, BAG1, BAG6, BAIAP2, BAK1, BARD1, BAX, BBC3, BCAP31, BCAR1, BCCIP, BCL10, BCL2, BCL2A1, BCL2L1, BCL2L11, BCL2L14, BCL2L2, BCL3, BCR, BECN1, BGN, BID, BIK, BIN1, BIRC2, BIRC3, BIRC5, BIRC7, BLM, BMPR2, BMX, BNIP1, BNIP2, BNIP3, BNIPL, BPIFB3, BRAF, BRCA1, BRCA2, BRCC3, BRD2, BRF1, BTBD2, BTK, BTRC, BUB1B, C1QBP, CAB39, CABLES1, CABLES2, CAMK2G, CAMLG, CAPNS1, CARD8, CARM1, CASP1, CASP10, CASP8, CASP9, CAV1, CAV3, CBL, CBLB, CBLC, CBX1, CBX4, CBX5, CCDC106, CCL18, CCN2, CCNA1, CCNA2, CCNB1, CCNB2, CCND1, CCND2, CCND3, CCNDBP1, CCNG1, CCNH, CCNT2, CCR5, CCT3, CCT5, CD28, CD3E, CD44, CD7, CD82, CDC14A, CDC14B, CDC16, CDC25A, CDC27, CDC37, CDC42, CDC42BPG, CDC42EP1, CDC42EP2, CDC42EP3, CDC42EP5, CDC42SE1, CDC42SE2, CDH1, CDK2, CDK6, CDK7, CDK9, CDKN1A, CDKN1B, CDKN1C, CDKN2A, CDKN2B, CDKN2C, CDKN2D, CEBPA, CEBPB, CEBPD, CEBPZ, CEP126, CEP44, CFLAR, CHD3, CHEK1, CHEK2, CHN2, CIB1, CIT, CITED1, CLIP1, CLU, CNKSR1, CNKSR2, CNOT7, CNTN2, COL2A1, COPB2, COPS3, COPS5, COX17, CREB1, CREBBP, CREG1, CRK, CRKL, CSF1, CSF1R, CSF2RA, CSF3R, CSK, CSNK2A1, CSNK2A2, CSNK2B, CSPG4, CTNNB1, CTNND1, CUL1, CUX1, CYCS, DAB2, DBNL, DCC, DCN, DCP1A, DEF6, DGKZ, DHX9, DLG4, DLX1, DMC1, DMPK, DNAJA3, DNMT1, DNMT3A, DOCK1, DOCK2, DOCK8, DOCK9, DOK1, DOK2, DRAP1, DUSP1, DUSP10, DUSP16, DUSP19, DUSP22, DUSP3, DUSP4, DUSP5, DUSP6, DVL1, DVL2, DYRK1B, E2F4, E4F1, EEF1G, EEF2, EFEMP1, EFEMP2, EGF, EGFR, EGR1, EID1, EID2, EIF1AD, EIF2AK2, EIF2S2, EIF3I, ELF1, ELF3, ELK1, ELL, ELP1, ELP2, EMSY, ENC1, ENG, EP300, EPB42, EPHA2, EPHA3, EPHA5, EPHA8, EPN1, EPOR, EPS15, ERAS, ERBB2, ERBB3, ERBB4, ERBIN, ERCC2, ERCC3, ERCC6, EREG, ERG28, ERH, ERRFI1, ESR1, ETHE1, ETV1, EWSR1, EXOC2, EXOC8, EZR, FADD, FANCA, FANCC, FANCD2, FANCE, FANCG, FAS, FASLG, FCGR2A, FCN1, FER, FES, FGD1, FGFR2, FHL2, FHOD1, FKBP1A, FKBP2, FKBP8, FLNA, FLT1, FLT4, FMNL1, FMOD, FNBP1, FNBP1L, FNTA, FOS, FOXH1, FOXO1, FOXO3, FOXO4, FRK, FUS, FXYD6, FYN, GAB1, GAB2, GATA4, GDI1, GEMIN4, GHR, GIT1, GMFB, GNAQ, GNG4, GNL3, GOPC, GORASP2, GPC1, GPS2, GRB10, GRB14, GRB2, GRB7, GSK3B, GSN, GSTM4, GSTP1, GTF2B, GTF2H1, GTF2I, GTF3A, GTF3C1, H2AX, HBEGF, HBP1, HCST, HDAC1, HDAC2, HDAC3, HDAC4, HERC5, HEXIM1, HGS, HIF1A, HIPK1, HIPK2, HIPK3, HMG20B, HMGA2, HMGB1, HNF1A, HNF4A, HNRNPC, HOOK2, HOXA9, HOXC8, HRAS, HRK, HSF1, HSP90AA1, HSP90AB1, HSP90B1, HSPA1A, HSPA4, HSPA8, HSPA9, HSPB1, HTT, ICMT, IER3, IFI16, IFNAR1, IFNAR2, IFNGR1, IGF1R, IGFBP7, IKBKG, IKZF3, IL10RA, IL1R1, IL1RAP, IL21R, IL27RA, IL2RB, IL4R, IL5RA, IL6R, IL6ST, IL9R, ILK, IMPDH2, ING1, ING4, ING5, INPPL1, INSR, IQGAP1, IQGAP2, IRAK1, IRF1, IRF2, IRF9, IRS1, IRS2, IRS4, ITGB3BP, ITSN1, JAK2, JUN, JUNB, JUND, JUP, KALRN, KAT2B, KAT5, KAT7, KDR, KHDRBS1, KIT, KLF5, KLHL12, KMT5A, KPNA1, KPNA2, KPNA3, KPNB1, KRAS, KRT10, KRT8, KSR2, KTN1, LAMA4, LAMTOR3, LCK, LCP2, LEF1, LEP, LGTN, LIN9, LMNA, LMO2, LRIF1, LRPAP1, LRSAM1, LTBP1, LYL1, LYN, MAD2L1BP, MAGEB18, MAP2K2, MAP2K3, MAP2K4, MAP2K7, MAP3K1, MAP3K10, MAP3K11, MAP3K13, MAP3K14, MAP3K2, MAP3K20, MAP3K4, MAP3K5, MAP3K7, MAP3K8, MAP4K1, MAPK1, MAPK14, MAPK3, MAPK7, MAPK8, MAPK8IP1, MAPK8IP2, MAPK8IP3, MAPKAP1, MAPKAPK2, MAX, MCF2, MCF2L, MCL1, MCM5, MCM7, MDC1, MDM2, MDM4, MED1, MED17, MEF2A, MEF2C, MEN1, MET, MGA, MKNK1, MKNK2, MMP2, MMP9, MNAT1, MOAP1, MORF4L1, MORF4L2, MPHOSPH6, MRAS, MRFAP1, MSN, MTA1, MTA2, MTCP1, MTPN, MUC1, MYBL2, MYC, MYD88, MYOD1, NAIP, NCF1, NCF2, NCK1, NCK2, NCKAP1, NCOA1, NCOA3, NCOA6, NCOR1, NCOR2, NDN, NDUFA13, NEDD8, NEDD9, NEK2, NELFCD, NEUROD1, NFIX, NFKB1, NFKB2, NFKBIA, NFKBIB, NFKBIE, NFKBIZ, NFYC, NHERF1, NHERF2, NKRF, NKX2-1, NLRP1, NLRP4, NME1, NMI, NOD1, NOS2, NOTCH1, NPDC1, NR3C1, NR4A1, NRAS, NRG1, NRP1, NSMCE3, NUCLEOLIN, NUMB, OIP5, OPHN1, PA2G4, PAFAH1B3, PAK1, PAK2, PAK3, PAK4, PAK5, PAK6, PARD3B, PARD6A, PARD6B, PARD6G, PARP1, PAX2, PAX6, PBK, PCDHA4, PCNA, PDE6D, PDGFRB, PDIA3, PDPK1, PEA15, PEBP1, PEBP4, PECAM1, PELP1, PGR, PHB1, PHKA2, PIAS1, PIAS3, PIAS4, PICK1, PIK3C2B, PIK3CA, PIK3CB, PIK3CD, PIK3CG, PIM2, PIN1, PKIB, PKN1, PKN2, PLAGL1, PLAUR, PLCG1, PLD2, PLEKHA8, PLEKHG2, PLK1, PLK3, PLSCR1, PLXNA1, PLXNB1, PMAIP1, PML, POLA1, POU2F1, PPA1, PPARA, PPARG, PPM1B, PPP1CA, PPP1R13L, PPP1R9B, PPP2CA, PPP2CB, PPP2R2A, PPP4C, PRDM2, PRDX3, PRKACA, PRKAR1A, PRKCA, PRKCD, PRKCE, PRKCI, PRKCQ, PRKCZ, PRKD1, PRKDC, PRKG1, PRKN, PRKRA, PRMT1, PRMT5, PRPF6, PSEN1, PSEN2, PSMC3, PSMD11, PSME3, PTEN, PTGS2, PTK2, PTK2B, PTK6, PTPN1, PTPN11, PTPN2, PTPN5, PTPN6, PTPN7, PTPRR, PTTG1, PURA, PXN, PZP, RAB4A, RABGGTB, RAC1, RACK1, RAD18, RAD51AP1, RAD51B, RAD51C, RAD51D, RAD52, RAD54B, RAD9A, RAF1, RALA, RALB, RALGPS1, RAP1A, RAP1GAP, RAP1GDS1, RAP2A, RAP2B, RASA1, RASD2, RASGRP3, RASSF2, RASSF5, RB1, RBBP4, RBBP5, RBBP7, RBBP8, RBBP9, RBL1, RBL2, RBX1, RCHY1, REL, RELA, RELB, REPS1, REPS2, RET, RFC1, RGL4, RGS16, RHEB, RHOA, RICTOR, RING1, RIPK1, RIPK2, RIT1, RNF111, RNF25, RPA1, RPA2, RPL11, RPRM, RPS6KA1, RPS6KA2, RPS6KA3, RPS6KA4, RPS6KA5, RPS6KB1, RRAS, RRAS2, RRM2, RRM2B, RSF1, RTN1, RTN4, RUNX2, RUNX3, RXRA, RYBP, S100A10, S100A4, S100A8, S100B, SAT1, SERPINB2, SERPINB9, SERTAD1, SETDB1, SF3B4, SFN, SGSM2, SH2D3A, SH3BGRL, SH3BP5, SH3KBP1, SH3RF1, SHB, SHC1, SHC3, SHOC2, SKI, SKIL, SKP2, SMAD1, SMAD3, SMAD4, SMAD5, SMAD6, SMAD7, SMAD9, SMARCA4, SMARCB1, SMARCC1, SMC1A, SMC3, SMN1, SMURF1, SMURF2, SNAPC1, SNAPC3, SNCA, SNCG, SNIP1, SNRPN, SNW1, SNX1, SNX2, SNX4, SNX6, SOCS1, SOCS3, SORBS3, SOS1, SOS2, SP1, SP2, SP3, SP4, SPAG9, SPARC, SPI1, SPIB, SPNS1, SPRY2, SPRY4, SRC, SREBF2, SRF, STAM2, STAT1, STAT2, STAT3, STAT5A, STAT5B, STAT6, STK11, STK11IP, STRAP, STUB1, STX5, SULT1E1, SUMO1, SUV39H1, SYN1, SYNJ2, SYNJ2BP, TAB2, TADA3, TAF1, TAF11, TAF1A, TAF1B, TAF1C, TAF4B, TAF6, TAF9, TANK, TBK1, TBP, TCL1A, TCL1B, TDG, TEAD3, TEC, TEP1, TERT, TFAP2A, TFAP2C, TFDP1, TFDP2, TFE3, TGFB1, TGFBR1, TGFBR2, TGFBR3, TGFBRAP1, TGIF1, TGIF2, TGM2, TH, THAP8, THBS1, THEM4, THOC1, THRA, THRB, TIAM1, TIMM13, TIMM44, TJP1, TK1, TLE1, TLE5, TLN1, TMPO, TNF, TNFAIP3, TNFRSF10B, TNFRSF1A, TNIP1, TNIP2, TNIP3, TNK2, TOB1, TOP1, TOP2A, TOP2B, TOPBP1, TOPORS, TP53, TP53BP1, TP53BP2, TP53INP1, TP53RK, TP73, TPR, TRADD, TRAF2, TRAF3IP2, TRAF6, TRAP1, TRIB3, TRIO, TRIP10, TRIP11, TRPC4AP, TRRAP, TSC1, TSC2, TSC22D3, TSG101, TSHR, TUBA1B, TWIST1, TXN, TYK2, TYRO3, UBC, UBE2A, UBE2I, UBR1, UBR5, UBTF, UNC119, UNC5CL, USP4, USP7, VASN, VAV1, VAV2, VAV3, VDAC1, VDR, VEGFA, VIM, VRK1, VTA1, VTN, WAS, WASL, WDR33, WDR62, WNK1, WRN, WT1, WWOX, XIAP, XPNPEP1, XPO7, XRCC1, XRCC2, XRCC3, YBX1, YWHAB, YWHAE, YWHAG, YWHAH, YWHAQ, YWHAZ, ZBTB25, ZCCHC10, ZEB1, ZFAND5, ZFYVE9, ZMIZ1, ZNF148, ZNF24, ZNF423

Column: 13062_2015_58_MOESM2_ESM.xlsx-Renal_Ca_Adjacency_List-Gene_symmbol_for_Protein_A
Genes (66): AKT1, AKT2, AKT3, ARAF, ARNT, ARNT2, BRAF, CDC42, CREBBP, CRK, CRKL, CUL2, ELOB, ELOC, EP300, EPAS1, ETS1, FH, GAB1, GRB2, HGF, HIF1A, HRAS, JUN, KRAS, MAP2K1, MAP2K2, MAPK1, MAPK3, MET, NRAS, PAK1, PAK2, PAK3, PAK4, PAK5, PAK6, PDGFB, PGF, PIK3CA, PIK3CB, PIK3CD, PIK3CG, PIK3R1, PIK3R2, PIK3R3, PIK3R5, PTPN11, RAC1, RAF1, RAP1A, RAP1B, RAPGEF1, RBX1, SLC2A1, SOS1, SOS2, TGFA, TGFB1, TGFB2, TGFB3, VEGFA, VEGFB, VEGFC, VEGFD, VHL

Column: 13062_2015_58_MOESM2_ESM.xlsx-Renal_Ca_Adjacency_List-Gene_symmbol_for_Protein_B
Genes (843): ABCA1, ABI1, ABI3, ABL1, ACTA1, ACTB, ACVRL1, ADAM12, ADAM15, ADAM17, ADAMTS1, ADAP1, ADRB2, AFDN, AGAP2, AHR, AHRR, AIP, AIRE, AKT1, AKTIP, ALOX5, ANK3, ANXA2, AP2S1, APEX1, APPL1, APRT, AR, ARAF, ARFIP2, ARHGAP1, ARHGAP10, ARHGAP15, ARHGAP17, ARHGAP26, ARHGAP27, ARHGAP29, ARHGAP32, ARHGAP44, ARHGDIA, ARHGDIG, ARHGEF1, ARHGEF2, ARHGEF25, ARHGEF4, ARHGEF7, ARPC1B, ASAP1, ASB8, ASCC2, ASCL1, ASS1, ATF1, ATF2, ATF3, ATF4, ATP1A1, ATR, ATXN2, AVIL, AXL, BAD, BAG1, BAIAP2, BCAR1, BCL2, BCL2L1, BCL3, BCL6, BCR, BGN, BLNK, BMAL1, BMX, BNIP2, BNIPL, BRAF, BRCA1, BTLA, BUB1, C1QBP, CAB39, CALR, CAND1, CANX, CASP9, CAV1, CBL, CBLB, CBLC, CCDC59, CCDC82, CCN2, CCNC, CCND1, CCT3, CD22, CD28, CD33, CD34, CD3E, CD7, CD84, CDC25A, CDC34, CDC42, CDC42BPG, CDC42EP1, CDC42EP2, CDC42EP3, CDC42EP5, CDC42SE1, CDC42SE2, CDH1, CDH5, CDK11A, CDK2, CDK8, CDKN1B, CDO1, CDX2, CEACAM1, CEBPB, CFLAR, CHMP2B, CHN2, CHUK, CIT, CITED1, CITED2, CITED4, CLEC3B, CLIP1, CLOCK, CLYBL, CMBL, CNKSR1, CNKSR2, CNTF, COL2A1, COP1, COPS3, COPS5, COPS6, CREB1, CREB5, CREBBP, CRK, CRKL, CSF1, CSF1R, CSF2RA, CSF2RB, CSF3R, CSK, CSNK2A1, CSNK2A2, CSNK2B, CSPG4, CSTB, CSTF3, CTNNB1, CUL1, CUL2, CUL3, CUL4A, CUL5, CUL7, CUX1, DAG1, DAP3, DAXX, DCC, DCN, DCTN1, DDIT3, DDX21, DDX5, DEF6, DET1, DGKZ, DHX9, DLG3, DLST, DMPK, DNM1, DOCK1, DOCK2, DOCK8, DOCK9, DOK1, DPPA4, DRAP1, DRD3, DRD4, DTX1, DUSP1, DUSP16, DUSP22, DUSP3, DUSP4, DUSP5, DUSP6, DYRK1B, E2F1, E2F3, EBF1, EEF1G, EFEMP1, EGF, EGFR, EGR1, EID1, EIF1B, EIF3I, ELK1, ELOA, ELOB, EPAS1, EPB42, EPHA2, EPHA3, EPHA8, EPHB1, EPHB3, EPOR, EPPK1, EPS15, EPS8, EPS8L1, EPS8L2, ERAS, ERBB2, ERBB3, ERBB4, ERBIN, ERG, ERG28, ERRFI1, ESR1, ETS2, ETV1, ETV6, EWSR1, EXT2, EZR, FANCA, FASLG, FBH1, FBXO3, FBXW8, FCGR1A, FCGR2A, FCN1, FEN1, FES, FGD1, FGFR2, FGFR3, FHL2, FHL3, FHOD1, FLNA, FLT1, FLT3, FLT4, FMNL1, FMOD, FN1, FNBP1L, FNTA, FOS, FOSL1, FOSL2, FOXO1, FOXO4, FRS2, FSCN1, FYN, GAB1, GAB2, GAB3, GABARAPL2, GATA1, GATA2, GATA4, GATA6, GDI1, GHR, GIPC1, GIT1, GIT2, GLI3, GLMN, GMFB, GNAQ, GNG4, GOPC, GORASP2, GPC1, GPS2, GPSM2, GRAP, GRAP2, GRB10, GRB2, GSK3B, GSN, GTF2B, GTF2F2, GTF2I, H4C16, HAND2, HAS1, HCK, HCST, HDAC1, HDAC2, HDAC3, HDAC4, HGS, HIF1A, HIF1AN, HIPK2, HMGA1, HNF1A, HNF4A, HNRNPA2B1, HNRNPC, HNRNPM, HNRNPU, HOXB7, HRAS, HSP90AA1, HSP90AB1, HSPB1, HSPG2, HTT, IARS1, IER3, IFNAR1, IGF1R, IGFBP7, IKZF3, IL1R1, IL1RAP, IL2RB, IL4R, IL6ST, ILK, IMPDH2, ING1, ING4, ING5, INPP5D, INSR, IQGAP1, IQGAP2, IRAK1, IRF2, IRF3, IRS1, IRS2, IRS4, ITGA2B, ITGB5, ITK, ITSN1, JADE1, JAK1, JAK2, JDP2, JMJD1C, JMY, JUN, KALRN, KAT2B, KAT5, KCTD5, KDR, KHDRBS1, KIT, KLF1, KLF13, KLF4, KLF5, KLHL12, KMT2A, KNTC1, KRAS, KRIT1, KRT10, KRT17, KRT18, KRT7, KRT8, KSR2, KTN1, LAIR1, LAMTOR3, LAT, LAT2, LAX1, LCK, LCP2, LEF1, LGALS1, LILRB4, LIMK1, LRIF1, LRP1, LRPAP1, LRRK1, LTBP1, LY6G6F, LYN, LZTS2, MAF, MAML1, MAP2, MAP2K3, MAP2K4, MAP3K1, MAP3K10, MAP3K11, MAP3K3, MAP3K4, MAP3K5, MAP3K8, MAP4K1, MAP4K5, MAPK1, MAPK14, MAPK3, MAPK7, MAPK8, MAPK8IP1, MAPK8IP3, MAPK9, MAPKAP1, MAPKAPK2, MCC, MCF2, MCF2L, MCM3, MDH2, MDM2, MDM4, MED21, MED28, MEF2A, MEF2C, MEF2D, MET, MGMT, MKNK1, MKNK2, MMP2, MMP9, MOB4, MPIG6B, MPZL1, MRAS, MRM3, MST1R, MSX1, MTA1, MTCP1, MUC1, MYB, MYBL2, MYC, MYD88, MYH10, MYL2, MYLK, MYOD1, N4BP2, NAA10, NACA, NCF2, NCK1, NCK2, NCKAP1, NCKIPSD, NCOA1, NCOA2, NCOA3, NCOA6, NEDD8, NEDD9, NEK2, NELFB, NELFCD, NEU3, NEUROD1, NEUROG1, NF1, NFATC2, NFATC4, NFE2, NFE2L1, NFE2L2, NFKBIA, NFYA, NHERF1, NHERF2, NME1, NOS2, NOTCH1, NPAS2, NPAS4, NR3C1, NR4A1, NR5A1, NRIP1, NRP1, NTRK1, NUP98, OCRL, OIP5, ONECUT1, OPHN1, P4HB, PAG1, PAK1IP1, PAK2, PAK3, PAK5, PAK6, PAPSS2, PARD6A, PARD6B, PARD6G, PAX6, PBK, PCMT1, PCNA, PDAP1, PDE6D, PDE6G, PDGFRA, PDGFRB, PDIA3, PDLIM7, PDPK1, PEA15, PEBP1, PEBP4, PECAM1, PELP1, PFAS, PFKFB3, PHB1, PHKA2, PHOX2A, PIAS3, PIK3C2B, PIK3CA, PIK3CB, PIK3CD, PIK3CG, PILRA, PIN1, PKD1L3, PKN2, PLCE1, PLCG1, PLD1, PLEC, PLEKHG2, PLSCR1, PLXNA1, PLXNB1, PML, POLR2A, POU1F1, PPARA, PPARG, PPIB, PRKAR1A, PRKCE, PRKCQ, PRKCZ, PRKD1, PRKG1, PRKN, PRLR, PROX1, PRPF6, PRRC2A, PSMA7, PSMB1, PSMB3, PSMC3, PSMC6, PSMD13, PTGES3, PTK2, PTK2B, PTMA, PTPN1, PTPN11, PTPN12, PTPN22, PTPN5, PTPN6, PTPN7, PTPRA, PTPRE, PTPRR, PXN, PZP, RAB1B, RABGGTB, RAC1, RAC2, RACGAP1, RAF1, RALBP1, RALGDS, RALGPS1, RANBP10, RANBP9, RAP1GAP, RAP1GDS1, RAPGEF3, RAPGEF4, RAPGEF5, RAPGEF6, RASA1, RASD2, RASGRF1, RASGRP1, RASGRP3, RASIP1, RASSF1, RASSF2, RASSF5, RB1, RBBP4, RBBP7, RBL2, RBM14, RBM39, RELA, REPS2, RET, RGL2, RGL4, RGS14, RHEB, RHOC, RHOJ, RICTOR, RIN1, RIT2, RNF7, ROCK1, RORA, ROS1, RPA3, RPS6KA1, RPS6KA2, RPS6KA3, RPS6KA4, RPS6KB1, RPS9, RRAS, RRAS2, RUNX1, RUNX2, S100A7, S100A9, SDC1, SDC2, SELE, SELL, SERTAD1, SFN, SH2B1, SH2B3, SH3BP1, SH3BP2, SH3KBP1, SH3RF1, SHB, SHC1, SHKBP1, SHOC2, SIGLEC11, SIM1, SIM2, SIT1, SKAP1, SKI, SKP1, SKP2, SLAMF1, SLAMF6, SMAD1, SMAD2, SMAD3, SMAD4, SMAD7, SMARCA4, SMARCB1, SNCA, SNCG, SNIP1, SNRPE, SNTA1, SOCS1, SOCS3, SORBS3, SOS1, SOS2, SP1, SPARC, SPI1, SPIB, SPRY2, SPRY4, SRC, SRCIN1, SREBF1, SREBF2, SRF, SS18, SS18L1, SSX4, STAT1, STAT2, STAT3, STAT4, STAT5A, STAT5B, STAT6, STK16, STOM, STUB1, SUB1, SYK, SYN1, SYNCRIP, SYNJ2, SYP, TADA3, TAF1, TAGLN2, TAL1, TARS1, TBP, TCF20, TCF3, TCL1A, TCL1B, TDG, TDP2, TEC, TERT, TFAP2A, TFAP2B, TFE3, TGFB1I1, TGFB2, TGFBR1, TGFBR2, TGFBR3, TGIF1, TGS1, TH, THBS1, THEM4, THRA, TIAM1, TIMM13, TIMM44, TLN1, TNFRSF1A, TNIP1, TNK2, TOB1, TOM1L1, TOP2A, TP53, TPR, TPT1, TREML1, TRERF1, TRIB3, TRIM28, TRIO, TRIP10, TRIP4, TSC1, TSC2, TSC22D3, TSG101, TTC1, TUBA1B, TUBGCP4, TWIST1, TXN, TYK2, TYRO3, UBC, UBE2I, UBR1, UBR5, UNC119, USF2, USP33, USP6NL, USP8, VASN, VAV1, VAV2, VAV3, VBP1, VDAC1, VDR, VEGFA, VHL, VTN, WAS, WASL, WEE1, XIAP, XPA, XPO1, XRCC6, YWHAB, YWHAE, YWHAG, YWHAH, YWHAQ, YWHAZ, YY1, ZAP70, ZBTB17, ZNF197
